Paper: PMC7746601
Gene lists read by software from the paper's tables and supplementary files (Rummagene). Names were converted to human gene symbols, whatever the organism studied; row order is not kept.

Column: AJMG-185-157-s005.docx-0-Gene_Symbol
Caption: To assess whether ECHS**1**  Supplementary Table 1  Click here for additional data file
Genes (19): ACACB AIFM2 BCL2 CRYZ CYB5R2 ECHS1 ETHE1 FDXR GATM GRPEL2 HK1 MCAT MTHFS NDUFB7 NDUFV2 SAMM50 TIMM10 TSTD1 UQCRQ
